Paper: PMC12297408
Gene lists read by software from the paper's tables and supplementary files (Rummagene). Names were converted to human gene symbols, whatever the organism studied; row order is not kept.

Column: 41467_2025_62014_MOESM6_ESM.xlsx-Dataset_S3_DNMT_HKMT_HDAC_inh-Cpd_Type_Target
Genes (6): CARM1, DNMT1, DOT1L, HDAC6, HDAC9, HSP90B1
